Paper: PMC11614744
Source: Rummagene, which extracts columns of genes from supplementary tables. Genes are given as human symbols even where the study used another organism, and not in the table's order.

Column: 41593_2024_1796_MOESM2_ESM.xlsx-STable_3_Cell_type_markers-Gene
Genes (25): PDGFRA TBXAS1 AQP4 PRKCH MOG SV2B PCDH15 LAMA2 FLT1 CEMIP ARHGAP24 SKAP1 ADCY2 ABCA9 ST18 GFAP FCRL5 CLDN5 PTPRZ1 LRMDA MOBP NRGN SYT1 PARP8 VWF

Column: 41593_2024_1796_MOESM2_ESM.xlsx-STable_5_ASC_markers-names
Genes (341): CAPS2 DRC9 DNAH2 MUSK RPS6KA5 DNAH12 PTRH1 LRRC9 C20orf96 EYA1 SPAG17 CERKL SPAG16 TOGARAM2 BBOF1 CEP162 RASSF9 BAIAP3 EFHC2 TEX26 LRRC27 NSUN7 HOATZ SPATA6L C6orf118 USP43 IFT81 CLHC1 IQUB DYNLT5 DCDC2 DNAI4 LRRC71 ENPEP ROPN1L NEK11 CABCOCO1 STK33 VWA5B1 SPAG1 MORN5 CFAP99 CCDC81 DLEC1 RPGRIP1L ENOSF1 DRC1 CRB1 TTC21A CD24 SPAG6 CFAP73 UBXN11 IQGAP2 BBS9 CFAP221 SHANK2 LRP2BP DZIP3 SMYD2 KLHL32 CFAP52 PHACTR1 HIPK3 SSBP3 CETN2 TMEM67 SPATA17 ANKFN1 SLC9C2 TUSC3 TEKT1 TRDMT1 CC2D2A TACC2 CFAP299 CFAP157 CLXN UBE3D DNAAF4 TTC29 AK8 LMLN DYNC2I1 CCDC88C NPHP1 SDK1 ERICH3 CAPS CFAP90 WDR49 WDR19 PPIL6 KIAA2012 EYA4 SGSM1 SPA17 CCSER1 DYNC2H1 MPDZ KIF17 MAK AK1 CFAP65 KCNMB2 CEP95 ACTN4 LCLAT1 DNAI7 CCDC138 CFAP96 CLASP2 NEK5 REEP1 PRR29 GRIN2A TTLL9 CFAP100 MAP3K19 CCDC66 PPP1R42 FAM81B CFAP92 CSPP1 CCDC146 CEP112 MLF1 NEK10 ARMC3 FHIP1A HSP90AA1 RABL2B DNAH5 CCDC39 DNAH7 SORBS2 RASAL2 DNAH3 RFX3 ROR2 KIF27 DNAI1 LDLRAD4 IFT54 KIF24 VWA3B TRPC6 DNAH11 NMNAT2 DNAAF1 ULK4 DRC3 DDX5 CROCC2 CCDC60 CFAP97D2 IL16 SPAG8 AGBL1 KIAA0825 LRRIQ1 CNTN3 DOC2A IQCH ZMYND10 LMNTD1 DZANK1 ARMC9 ENKUR NRG4 CAPSL CFAP46 CFAP47 NCALD WDPCP FBXL13 CDS1 CREB5 LCA5 FAM227A SERPINI2 TTC8 NFATC2 CCDC175 EFHC1 TMEM231 PACRG KIAA0319 FOXP2 CFAP61 CFAP251 AK7 ARHGAP18 CFAP206 PTPN3 DRC7 ANKDD1B RGS22 CCDC13 SH3D19 CFAP57 CIMAP1B KIF6 C8orf34 HYDIN MOK CFAP263 ABCA5 C5AR1 BBS5 EVI5 CFAP44 MIPEP IFT56 DNALI1 FSD1L SPEF2 TRMT9B SLC36A4 CIMAP3 CCDC170 CFAP58 ODF2L COBL RSPH1 TMEM232 ODAD4 ENO4 ANKS1A CFAP70 DNAI3 C1orf87 TMEM123 CFAP43 CFAP300 KNDC1 DYNLRB2 KIF9 TTC12 NLGN1 CFAP69 FSIP1 RFX2 IFT88 CCDC40 ARMC2 FZD3 ANKRD45 BCO2 FHAD1 ODAD1 CMSS1 CFAP144 CFAP54 AK9 FAM216B AKAP9 TPPP3 CALM1 FRMPD2 MORN3 CCDC180 NEK1 ZBBX CFAP45 IFT122 SPMIP6 WDR93 CCDC191 CFAP53 NELL2 RPGR DPY19L2 CSMD3 CEP126 ADGB NNAT DRC8 TCTN1 DCDC1 FOXJ1 UBL3 DNAAF10 MAGI1 CFAP74 INTU DTHD1 FANK1 C7orf57 SYNE1 HSPH1 RABL2A DNAAF11 TTC34 CCDC30 TSGA10 NME9 STOX2 SLIT3 LRBA CNTRL MYLK3 FBXO15 MYCBP2 RIBC2 EFCAB12 NUP62CL NEK4 DPP6 CFAP210 ANKMY1 ODAD2 CEP83 DAW1 STRBP DNAH10 DNAI2 CFAP77 SYNE2 SPATA18 AKNA LRGUK TEX9 ANKRD26 FGF14 MNS1 NEGR1 TTC23L ZNF19 PLCB4 AGBL4 DNAH6 DNAH9 TTC6 ROR1 HIPK1 VWA3A CFAP91 C2orf81 EFCAB6 TTLL5

Column: 41593_2024_1796_MOESM2_ESM.xlsx-STable_7_Niche_DEG-Gene
Genes (1712): GALK1 SYNPO2 FGFR3 IGFBP5 SCIN IFNAR1 ATG2A DNAJB11 TSLIG3A TSC22D4 PLXNA3 STIP1 MGAT4A ATG9A CAVIN2 NOTCH1 SPARC RNF145 ELL P4HA1 CLNS1A LGALS9 DCP2 FUZ SCG2 DMAC2L SRSF8 LACTB RCSD1 PEX19 TRPS1 CYRIB CCT6A KIAA1755 TM6SF1 LAIR1 CCND2 THUMPD1 ARMCX3 FNIP1 PDCD2 RILPL2 ERGIC1 SPATA20 CSNK1E SDC3 TRIL PDIA6 RAP1A UPK3BL1 COQ8A JUP COL18A1 ENTPD4 CCDC117 UBE2D1 PTH1R FMC1 DUSP6 RNF185 FAM131B IFI6 MORC3 FSTL3 PRPF8 ITPRIPL2 RAB34 TMEM175 GALM FKBP10 EEF1G CLTC MKLN1 WWTR1 MTRF1L UNKL HSDL2 B3GAT2 PEBP1 SHMT2 PPID DAPK3 BCL10 HVCN1 GNB4 FLNC KAT7 GSTA4 KDM2B SMCR8 CCT8 CD163 LPCAT2 DCTN1 C3AR1 PRPSAP2 IDH1 PKD1 TMCO1 C1QC HLA-DRA SRSF3 SOX13 DUSP26 RAB12 VAMP5 FSCN1 MYL12B ATP1A1 ELK4 COASY AGFG2 MAF BRPF1 ZFHX3 OSTF1 NDUFS4 CCDC50 CLPTM1L PLSCR1 MRPL18 AKR7A2 PPT1 MLX EIF4EBP3 DUSP28 LYSET FLNA LENG8 GRB2 GPAA1 GFAP UBE2F LIMA1 TRAK2 ACOT13 DCAF8 CMIP GLRX2 SETD2 PI16 CREBBP CCNL2 THAP1 ACSL5 CCNQ ITGB4 ACAA1 RRM2B C12orf57 ETV1 MAX RASSF2 CEBPB PRIMA1 MED22 PRKAG2 ASTN2 IL17RA MED12 COPB2 MYH14 SSH1 EIF4E3 SLC2A4RG PATZ1 ACTR1B HLA-B NDUFAF3 ARL4A CD4 MAN1A1 CIAO2A LIFR MYL12A MASP1 IRAK1 GIMAP6 SLC39A13 OLA1 RGS11 HTRA1 MPHOSPH6 ABHD14B AFTPH ANKRD37 PELI1 CACYBP ALG1 RPTOR SRSF10 VPS37B STRBP NAXD CCDC186 ATN1 FXR2 AKR1B1 JPT1 LYRM4 DUSP16 NLGN2 TOB1 AGO4 GNPDA1 SORBS3 EIF5 USP5 SCARA3 RAPGEF2 COMMD10 PHYKPL VAMP8 PKN1 GGT7 PNPLA2 PDLIM3 C1QA EHBP1L1 CXCL16 PSMA6 PLEKHB2 HELZ SLC31A1 ZNF654 PSME2 C14orf119 PITRM1 F11R LMAN2L STARD3 PHTF2 TMEM167A PLXNB2 NINJ1 CD37 SH3KBP1 NOL11 AHNAK STAU1 RNF146 SPI1 VTA1 WDR26 RAB3GAP1 VPS52 AGPAT3 STOM OPHN1 CTSZ RC3H2 TOM1 MYO1F MITD1 CHLSN TNR CCZ1 PPP1R1B RBM22 NTRK2 SZT2 PAQR3 SLC12A2 ASPH C9orf78 PAGR1 ATXN2L CD53 TBK1 NUP62 BLTP1 CEPT1 CIB1 PDE8A FAM3A PHGDH TLCD4 TOP1 MEF2C CYC1 EFEMP2 LY86 SELENBP1 ZBTB34 DNAJA4 LRRC32 NOL3 VPS26C PRPF40B PNP CNTFR COMMD8 TMOD1 STARD13 TOMM22 VASH1 SERPINA1 MTA1 SYNE2 NUP93 DNAJC7 PTPRJ SCP2 ZSCAN18 ARID1A PPP1R3E RMDN3 DYNC1LI1 SRARP MAST2 FAM120AOS BZW1 DAB2 IDH3B RETREG2 FIBIN NUMBL CAMLG SNX1 SOS2 LYSMD2 SELENOM GRAMD2B ITGB2 CHORDC1 CDC27 SLC61A1 RNF138 ABHD4 PITPNB LTBP3 LMO2 TMEM120A MID1IP1 ACLY MT3 MS4A7 PDE4DIP PHYHD1 ORAI1 AGPAT5 DRC11 PPP1R13L MEGF9 PPP1R18 EHD2 ROCK2 MANF ERLIN2 SGPP1 KANK2 DSCAML1 KCTD12 RAP2B MICALL2 IFNGR2 LILRB4 PAX6 ENG C16orf89 GTF3C5 ZBTB4 PIDD1 FERMT2 TMEM259 NUFIP2 GLMP NTPCR TAOK3 HMGA1 TANK PEMT PGK1 TM9SF3 ZSWIM7 MRPS5 TARS1 PRKD3 CFAP298 NAA38 YES1 MMS19 FKBP3 LDHD USP25 VSIG4 BCAP31 PITHD1 FCHSD2 AKAP7 GRPEL1 FKBP4 SLC25A29 UBAP1 ASPHD1 SPECC1L ZDHHC8 METTL16 RNF150 ITGB8 EMID1 RTN4 CSK BCLAF3 BAIAP3 UBE2E1 AEBP1 IL17D CD68 MANBAL PECAM1 DOCK11 SPOUT1 TMSB10 ACSL4 ZNF106 ZFYVE26 TMEM109 YIPF2 PGAM1 ZNF213 HAUS4 ERLIN1 CHCHD5 NHP2 SRSF6 PI4K2A RAB35 THUMPD3 LIMK2 MPHOSPH10 BET1L ODC1 RNF19A NIPSNAP1 SYTL4 ADIRF RBM18 ST6GALNAC4 KANSL2 DFFA DPYSL3 DENND2B MFHAS1 WBP2 MZT2A TXNIP ADORA3 DPH3 SWAP70 WDR45 DDX39B BCAT2 KLHDC2 GCSH TMEM183A FARSB ERO1A SLC12A6 ITGA7 ARPC5 BAZ1B TRAPPC6A OGFRL1 CEP57 SUSD6 ITCH ORMDL3 AZI2 ABHD2 TYROBP ATG16L1 MEX3C DNAJB1 APOC1 COPZ2 LONP1 AMMECR1L ATG101 ACOT9 USE1 ACAP2 IRF1 HMOX1 PBX3 RIOK2 ALDH6A1 RAB11A SDCBP FRG1 AQP1 CTSC UBR5 ARFGEF1 FOLR2 MFSD12 CCAR2 MYCBP2 SMAP2 MED17 ASAP1 LMF2 TMT1A SPSB3 HSP90B1 MRPL24 MAN1A2 PIK3CD CD14 OSBPL2 RER1 ORMDL1 PCCB SCNM1 DDX5 OXA1L GPATCH11 COX8A COMT SKIL UCP2 MCTS1 TRMT10C NFE2L2 CAB39 DACT3 FRYL RNASE1 WDR1 CHST15 POLDIP2 PLOD1 PALM MED25 COPE CLCN6 ZHX3 ROMO1 MRPL48 LAMB2 KLHL4 TRIP6 CLN5 MAFB TGFB3 SAR1A ASAH1 CCT5 BANP LGMN RIMKLB EVI2B MAP3K4 CTNND2 DGCR6 IARS1 ZDHHC3 ARHGDIB TEAD1 NRIP1 SH2B3 RABEP1 PTPRE ADARB2 RALB MERTK KDM2A ACADVL ZFTRAF1 ABLIM1 NUP155 GLRX CENPV FER MESP1 AP5M1 AP3M1 ARHGAP26 NCKIPSD GJA1 GPBP1L1 SLC26A2 SLC15A3 RRAS HGSNAT MS4A4A MAT2A SCYL2 AGPS CISD3 RPE SRSF5 ZMYM4 TGFB1 HACD2 DIP2B ICAM1 ALDH18A1 TGFBR2 TWF2 TIMM13 UBR7 LGALS8 PACSIN2 DNAJC16 STX6 DCXR SPCS3 GNA12 UBL3 ASB3 KIF3B DDR2 KREMEN1 FAHD2B NUP58 YWHAB HSPA5 PCBP1 SCAP GSKIP C3 SRPRB NFKB1 LYPLA1 SETX TNFSF13 ZFAND2B LHFPL2 COL6A2 ALAS1 S100A8 ZFAND5 HIF3A ENDOV UTP3 SDCCAG8 SPP1 BAG3 HCN2 PRXL2A CRAT KLHL12 ZNF302 COPS8 CNOT3 DAAM2 PIBF1 SAP30BP AP3B1 NHERF1 TMED3 MRFAP1 SURF4 SUCLG2 SRP19 SKIC3 BCKDHB MYO15B MGAT5 MCF2L MRPL50 MAP4 TXNL1 STAB1 USP15 MICAL1 PTP4A3 KIAA0930 TUG1 ASAP3 TFDP1 PARVB SCARB1 POLD2 TSR3 NTNG2 MMP2 FCGR2A APC RTL8A PRRC1 FAM120A NIPA2 NCOA3 FADS3 PLA2G12A KLHL21 MOB4 ATP6V1B2 CSNK1D EIF2A MMUT MAGED2 TYMP SP2 TRNAU1AP VOPP1 GALNT1 CDV3 RBMS1 PHKB RPAP3 HUWE1 PLA2G6 SERPINB6 MRPL32 NABP2 CLTA CDK6 IL10RB IVNS1ABP CANT1 CHST11 DNAJC3 ZBTB10 TFAM FUS NT5DC2 THRA GOT2 VPS11 CMTM6 TRA2B ANXA7 MR1 PDLIM5 ZMPSTE24 SMAD9 LYL1 TCEAL3 ARFGEF2 RDH14 IFI30 VCL LAP3 OSTM1 AKTIP EFHD2 SOX9 LTA4H CLPP EFEMP1 FBLN1 CPVL CCNG2 ARPC2 PSMC1 LIAS MYH9 METTL26 FKBP15 SMOX YIF1B BTD ADD1 MLLT1 GSTM4 MYL9 MCM7 C1S NEU1 UBA52 HEXB CPEB4 FCGBP NDUFA13 UBE2B SH3PXD2A CBX4 LRRC8C BEST1 GDI1 COG1 ECE1 WSB2 XPR1 H2BC21 EPDR1 PLCD3 HM13 MOCS1 MRPL55 CPSF3 NUDT3 DENND5B YARS1 KIAA1191 CAMK2N1 RNF4 CISD2 MCOLN1 MRPS30 PPP2R5C ASMTL GSDMD GYPC NDUFB10 WDFY3 APEH GIGYF1 SH3GLB1 PAICS FSAF1 PDIK1L S100A11 IL11RA PRXL2C STRN AGT ACSF3 CAVIN1 ACTR2 RPAIN MMADHC ZBTB7B FLI1 KIAA1671 DHX38 TMEM70 LASP1 ACTA2 RTL8C ATP6V0B FAM91A1 RDH11 ERRFI1 RNF141 CTTNBP2NL ATP13A3 SLC6A9 AP1B1 MARK4 COPS3 SLC6A12 ERP44 C19orf53 ENTPD2 EHMT1 BICD2 PCID2 TRMT1 RHBDF2 LPIN2 DCP1A TNS2 IRAK4 GPR37L1 TNIP2 HLA-DQB1 PLXDC2 JMJD8 SMPD1 DOCK7 ERH MCRS1 SRP9 CHIT1 PHF6 IL18 CXXC5 ZBTB41 RAB18 NFATC3 ITPR2 FAAP20 BBS1 HLA-DMA ZBTB38 MCCC2 HMGN1 PARP9 PLPPR1 SELENOT ZBTB11 TRAP1 LDHA AGPAT1 SRSF1 N4BP1 FAXDC2 TPD52L1 CYBA WDR82 SNX2 ADCY3 BCAR3 NOP58 GTPBP6 TUFM SMIM10L1 GTF3A TMEM53 SLC1A5 PICALM MOSPD3 LGI4 ARRB2 MEST MPI RHOC RARRES2 HAVCR2 DDX56 PRPF38A ACADS C6orf89 PLCD1 PCIF1 PHB2 SF3B2 ECI1 DEMA1 PPP1R14B MFAP1 PTGR2 HAUS7 ZDHHC5 SLBP SOAT1 HSF1 SLC17A5 RNF111 YIF1A STMP1 ZFYVE21 NIN CC2D1B B2M UTRN ARL13B DYNC2I2 YLPM1 MED28 STUB1 TPST2 GAMT PTPRC GBA1 RNF44 GPS1 CRYL1 RASD1 XPNPEP1 CNIH4 LRRC8B TRIM69 HNRNPUL1 LARS1 DCAF1 PAG1 RRAGC IFT38 CAPZA1 DVL1 CAB39L SQOR LY96 RPN2 DNAJA1 CHAMP1 RP2 SRSF2 TMED9 C1orf162 THAP7 CTSB HMGB2 EFS ACIN1 CBL XRN2 CCND1 FLT1 EIF2S3 ZC3HAV1 DCAF7 DOCK4 TM4SF18 ADO SPINT2 NPL HERC4 RUVBL2 TAF15 ADGRF5 SLC25A28 CPM FOXRED1 RAMP1 TOM1L2 YTHDF2 DDB1 SCRN1 ATG7 RCAN1 PDE4B MRPL20 PCYT1B HSPB8 SASH1 SLC48A1 EMILIN1 PTGDS CREG1 ANKRD10 SIAH2 A2M ETS2 PSMD14 SLC30A9 EPS8 NDUFS8 SLC14A1 OLR1 EXOC6 CREBL2 UGP2 HPS1 TIMP3 LRRC47 FCER1G SAT1 SLC44A2 TBL3 GCN1 ABCD4 GPRC5C FAT1 RNF187 SLC29A1 MMP16 LRRC8A GOLPH3 EI24 ZC3H14 COMMD2 NTAN1 ADAM17 MPZL1 ANKS1B TXN2 B4GAT1 SNTA1 FES TBC1D16 HNRNPF SLAIN2 PYGB SH3GL1 GSK3B ACTR3 FBXL3 TMEM204 TK2 PRR14L JDP2 POU3F2 SERTAD1 C22orf39 CCS MYLK TZMP1 AP3S2 IRF2 UBE3B TMEM43 EGFL7 GPNMB ACO2 OLIG2 ENTPD1 RBM4 RBCK1 KYAT1 NEDD9 ZDHHC6 CEP78 GGA2 FAM135A MRPL47 DNAAF9 GOLM1 CD59 RALGAPA2 CHD9 HSPB6 SPAG16 INAFM1 OLFML3 HCFC1 GSPT1 DTNBP1 CSF3R TCF3 NFE2L1 ETFB TMPRSS5 ATP5F1D SPTY2D1 PIGG B4GALT1 CIAO2B RANBP2 AZGP1 SDHA PALLD TMX4 RNASE6 MAGI1 DERL1 TNKS GAS6 TMEM141 MDN1 GRN ATPAF2 SGMS1 MRPL16 MTFR1L TRIM41 AK1 C1QB SSPN DHPS PTPN2 ZMYND11 WIPI2 SSR2 AKAP13 H1-10 PDXDC1 INPPL1 EMP2 STAU2 CEBPZOS RPS6KA1 NRDC NRP2 SPACA9 GAREM2 IRF7 TRAK1 SLC22A17 SDR39U1 MIIP MS4A6A ADGRA3 RESF1 CBX7 REV1 POLDIP3 NKIRAS2 RAB4B WIPI1 MUS81 STON2 TMEM9 IPO5 NMRAL1 SLC30A6 TPM3 RUNX1 CAPN5 GDF11 CAPS SNORC PLEKHA2 RTCA WDR45B KCNMA1 PLEC TPMT FNIP2 MACROD1 ARF6 OTUD4 USB1 TUBA1B EZR TMEM256 ADCY2 BCAS3 FGFR1OP2 NCK2 SPOCK2 ALDH7A1 SDF2L1 MDK ARL6IP5 RND2 MTSS2 KCTD15 ADSL MYEF2 AGPAT2 GNG7 GPR107 LAPTM5 SMPD4 ZNF444 PCDHB4 CHMP2A RAB30 HSPA4 R3HDM1 NR4A1 FRMD4A INPP5D DDX49 GDE1 MRPL38 ARHGEF10L RHOBTB3 NT5C CDIPT PMM1 ATP6AP2 VPS13A DCAF15 POU6F1 CD46 HAX1 ALKBH7 OSTC BTBD1 EXOC3 TANC1 SNX21 SLC2A3 SEC24A ROBO3 VPS26A BAHCC1 KLHL26 CBX1 USP38 CEP20 ATP1B2 TBC1D17 TTC9C ARL6IP4 RARS1 ALKBH6 DENND3 SNX27 WFS1 CITED4 NUDT16 SMARCAD1 CDR2L RLIG1 PRELP EAPP TUBG2 YY1 CNEP1R1 RGS5 SLC41A1 CAV1 PGAM2 TMEM42 FBXO28 NR2F1 HDLBP OFD1 POLR2I TGFB1I1 DCUN1D5 DMAP1 RNASET2 HBA1 COL6A1 HACL2 CYLD RMND5B GALC NRBF2 BCKDHA TREM2 RPS20 FCGR3A TMEM205 TCEAL4 RABL3 SELENOF SALL2 SLCO4A1 CDH5 TLE3 CMSS1 HDAC5 TUBB4B CKB RPL13 SRSF7 SYNJ2BP UTP6 PLXNB1 RIN3 OSBPL8 RNF149 NFIB KDM3B CAV2 UTP18 URI1 UBXN2B DCLK1 EHD4 CTTNBP2 EXOSC4 POLD4 RFNG PTEN GSPT2 FAM234A MRPL19 CCDC82 LTBR SLC7A7 CTNNBIP1 VAPB C8orf33 TBC1D12 TRADD TPD52L2 S100A9 UNG ASPSCR1 ACACB ADPGK PTPDC1 GNL1 AARS1 RPA1 TBC1D9 EMX2 IMMT GTPBP1 FAM219B GCDH TOR1AIP2 IFI16 IER3IP1 USP32 NDUFS1 PBXIP1 USP40 JMJD1C MRPL54 SACM1L LZTR1 ALDH1L1 MAP3K2 TBXAS1 UBB SP100 FOXC1 RCBTB1 PDIA4 DCTN2 HIPK3 NDRG2 TMOD3 NPAS3 CHKA OLIG1 CMBL EDF1 CTSF DRAM2 HBA2 CNPY3 MRPS26 XPOT POFUT4 MSR1 USP53 GRHPR SLC12A4 VPS51 R3HDM2 CDC42EP4 TFE3 RTN3 PIK3R1 EIF4A1 CNNM3 SMIM15 RNF40 APC2 CNIH1 FAM219A MPP1 TCEA1 ARHGEF26 NIPA1 GALNT8 GIMAP4 ARL16 YAP1 SLC6A6 SLA YBX1 AKAP1 GLUD1 XPO7 ICE1 NEBL ETV5 MGST2 CHI3L1 GIPC1 RPL39L HSD17B11 UBE2J1 ZNF426 NR1D1 AKR1C3 SLC27A1 ADH5 ELF1 ASXL2 PTOV1 NQO1 NDUFS7 NSL1 MECR SORCS2 RBBP5 BRD3 AHCYL1 ADORA1 PRP4K C14orf132 MFNG TANC2 ANKIB1 TLCD5 TRIM27 SMIM3 EIF4EBP2 TAF10 IGSF21 SLC2A5 ZNF746 GMDS SLC9D1 NDUFA7 CDK5RAP3 TCF12 PPP1R12B ATL2 IL10RA LYZ MRPS7 MGAT1 GXYLT1 TPT1 LST1 ST6GAL1 PUF60 CTSS ABCF3 MFSD1 DUSP1 MLEC NANS OSBPL1A SCN1B LCP1 SUZ12 FHIP2B SLC7A11 UBN2 HCLS1 HACD3 EMD NSMCE3 CSKMT PXN LRP10 GPSM3 NADK2 LEPROTL1 KDELR2 DCAKD NOP56 BBS2 FMNL1 PSMB7 PTBP3 PLCG1 GAPDH CMTM7 PTPRF CYB5R1 SMAD7 MBD2 ZBTB43 FNDC4 SRXN1 RBM47 MOB1A PRDM2 ADCYAP1R1 SLC3A2 MTMR3 HDAC6 MAP1LC3B SUPT7L ETNK1 ZMIZ1 PMEPA1 S100A16 AP1M1 ABI3 KLHL32 SF3B3 ACSS3 CHPF COQ8B BEX4 ATG5 HECA IK SPRY2 AURKAIP1 CHSY1 SLC38A2 FERMT3 MXD4 CUEDC2 UGCG LYRM1 DCAF10 GMFB NDUFV1 ARHGAP27 IMPDH2 MT1X MED24 HGS SSRP1 PDGFRB PPARA FADS1 CPE FYTTD1 TENT4A NAGA APPBP2 CALCOCO1 BST2 CAPN1 UNC119B RIN2 TGFBR1 RBM7 RBBP4 C18orf21 FAM204A HSPH1 TRIM33 ESAM DLC1 ZCCHC10 LPL KCNJ2 IL4R C5orf22 GATAD1 ZNF264 KIFC3 NKAIN4 STT3B CEP170 ADAM10 VASP ZNF446 SKIC2 ATP1B3 MED21 SREBF1 MBTPS2 COG4 SLC18B1 PHLDA1 CNDP1 SIL1 RPS6KA3 LARP7 SLCO2B1 MSL3 LAT2 YTHDF3 RFX4 GMFG TRIB1 LRRC8D EED INTS8 BMPR1B HSPA1A CD86 FBXW7 NCKAP1L SNAP23 PRKCH NDUFA11 INTS11 SLC35B2 LHFPL6 ZFPL1 TXNRD1 UBA1 TRAPPC9 NAP1L4 ARHGEF4 TP53I13 PMVK AIF1 DNAJB14 SLC38A3 DTD1 DAAM1 GIT2 PODXL COX5B CHPF2 P3H4 HAMP COPS6 MTOR WWOX NECAB3 PFN2 SPTLC1 DNAJA3 UBE2K TNXB SIRT7 CIZ1 TRAM1 ZNF395 NUMB SNRPB2 FXYD1 NIBAN2 ACBD4 SBDS WDR19 BNIP2 PDGFRA HERPUD1 ARPC1B TSLIG3B WBP1L EMC1 ELOC UEVLD ARPC3 NPM1 TENT4B LTN1 LTBP4 APOC2 NDUFAF4 TMEM192 RAP1GDS1 CAPN2 COLGALT1 GCLC RUSF1 CCN2 PPP1R16A HIRIP3 SIRT3 FYB1 UBE2Z ALOX5AP GPX3 IMPA1 MIA3 WDR18 NDUFS5 LUZP1 NELFE ATP2C1 NUAK1 TST THAP2 NUDT22 PPFIBP1 RNF5 OGFR RFXANK RCC2 SKAP2 CFD MKNK1 SNX17 KBTBD11 RABGAP1L PARD3 P4HB HNRNPAB ITGB1 SBNO2 TMEM150C TRIM8
